Gene lists read by software from the paper's tables and supplementary files (Rummagene). Names were converted to human gene symbols, whatever the organism studied; row order is not kept.

Genes (16): FASN, CXCL10, MX2, ISG15, CSF1, IFI35, POU4F2, NRP2, BATF2, BCL3, PTGIR, AXL, CXCR3, EGR1, CCL2, IFITM3
Column: mmc4.csv--Gene_Symbol; mmc4.csv--Gene_Name
Caption: Table S3.csv

Genes (163): EVL, USP10, SNIP1, INO80B, OAS3, DPYSL2, HK1, RTRAF, MAD1L1, PHC3, BMI1, CMPK1, CANX, KPNA1, IWS1, DECR2, DLAT, NOC4L, SUGP1, MAP4K1, SLC35E1, PNISR, CETN3, ACTR8, ZNF665, RBM4, EPB41L2, ZC3HC1, RAB5C, ETFA, NUP88, EIF3C, LGALS9, PRR12, CACYBP, PPIF, FAM76B, CTBP2, SRPK1, H2AC21, PCNA, TAF1D, GTSE1, NUP214, LENG8, WARS1, ELMO2, KIN, ZNF438, GNB2, MCM10, FOSL2, SQOR, MSL1, SP100, PHF20L1, MRPL17, ESS2, PML, COPB2, ANKRD11, CHD9, APC2, TRIM25, DDX19B, CDCA7, ANAPC10, HINT1, DOCK10, EMG1, TST, AARS1, AP2M1, CKAP5, HACD2, STING1, DDX20, MRPL15, TRAP1, PSMD2, FAM120A, NDUFS2, SQSTM1, SMC4, RB1, CHD1L, HELLS, TRMT1L, APOBEC3C, TIAL1, MTHFD1, MRPL45, CIT, SEC61A1, NCBP1, ZNF253, CETN2, HDGFL2, AKNA, RIF1, TLN2, RALYL, CGGBP1, LRWD1, CENATAC, SNRPG, MORF4L2, APEX1, PSMD14, PELP1, CBFB, BCKDHA, RHOA, HSD17B12, KIF23, H2AZ2, DDX6, AHDC1, PPP1R12A, VPS18, SNTB1, SETD1A, NDUFS3, SUCLG2, NUP85, PRC1, CBX1, MTPAP, NUSAP1, TMEM201, PTBP2, RDX, FAM120B, CLTA, ELL, YARS2, UBTF, ARHGAP11A, DHX36, GRK2, H2AC20, BICRA, JMJD1C, MTA3, ASCC1, SLAIN2, CBX4, WAPL, NUP188, IGF2BP3, DNAJA2, SEPTIN11, ZSCAN2, DHX38, STT3A, INTS12, CEBPB, IDH3A, RBM3, ALDH18A1, ZNF384, HBS1L, DBNL
Column: mmc5.xlsx-Sheet1-Protein
Caption: Table S4.xlsx

Paper: PMC9663857
